Paper: PMC8794471
Source: Rummagene, which extracts columns of genes from supplementary tables. Genes are given as human symbols even where the study used another organism, and not in the table's order.

Column: elife-69906-supp2.xlsx-Sheet1-Supplemental_Table_2_Identified_candidate_genes_with_decreased_m6A_and_increased_expression_levels_in_response_to_OS
Caption: potential key regulator participating in OS-enhanced gene ontology (GO) pathways (Figure 3—figure supplement 1D; **Supplementary file 2**)  Identified candidate genes with decreased m6A and increased expression levels in response to OS
Genes (35): ALDH1L2, ASXL3, BACH2, CAMK1D, CDKL5, CEP97, DDIT4L, DSEL, EGFR, FBXO8, FNIP1, GTF2IRD2, ITGA11, KAT6B, KLF10, LIPG, MARCHF4, MED13L, PABIR3, PCDH7, PLEKHO1, RBM24, ROR1, THAP9, TMEM200C, TMIGD3, TNFSF9, TNRC6C, TUFT1, ZNF154, ZNF432, ZNF699, ZNF804A, ZNF821, ZNF844

Column: elife-69906-supp2.xlsx-Sheet1-Unnamed_1
Genes (34): ADORA3, ALDH1L2, ASXL3, BACH2, CAMK1D, CDKL5, CEP97, DDIT4L, DSEL, EGFR, FBXO8, FNIP1, GTF2IRD2, ITGA11, KAT6B, KLF10, LIPG, MED13L, PABIR3, PCDH7, PLEKHO1, RBM24, ROR1, THAP9, TMEM200C, TNFSF9, TNRC6C, TUFT1, ZNF154, ZNF432, ZNF699, ZNF804A, ZNF821, ZNF844
